Paper: PMC11747552 (part 3 of 3)
Gene lists read by software from the paper's tables and supplementary files (Rummagene). Names were converted to human gene symbols, whatever the organism studied; row order is not kept.

Column: Table5.xlsx-Sheet1-Table_S5_Expression_of_MC-related_receptor_and_mediator_genes_related_to_Figure_3
Genes (33): IL33R AREG HLA-DPB1 CSF2RB TGFB1 HLA-DQB1 FCER1A HDC AHR CTSW HLA-DQA1 HLA-DRB5 HLA-DMA CTSD ALOX5 MS4A2 KIT CPA3 VEGFA FCER1G HLA-DPA1 LTC4S HLA-DRA CTSG PTGS2 PTGS1 TPSB2 IL18 TPSAB1 ALOX5AP CSF1 HPGDS HLA-DRB1
